Paper: PMC11401779
Source: Rummagene, which extracts columns of genes from supplementary tables. Genes are given as human symbols even where the study used another organism, and not in the table's order.

Column: 11033_2024_Article_9906.nxml-Table_1-Unnamed_2
Genes (6): LIFR, NOTCH2, DSPP, RUNX2, FGF23, SOX9
